Source: Rummagene, which extracts columns of genes from supplementary tables. Genes are given as human symbols even where the study used another organism, and not in the table's order.

Genes (13): GAPDH, GATA4, ISL1, LHX2, MESP1, MSGN1, NKX2-5, PAX3, PITX2, POU5F1, TBX1, TBX5, TCF21
Column: NIHMS1584167-supplement-1.docx-0-Genes
Caption: Waltham, MA and 2.5 μM of each primer. All primer sequences are listed in **Supplementary Table S1**

Genes (8): MESP1, MYF5, MYH1, MYH2, MYH3, MYH4, MYOD1, TBX1
Column: NIHMS1584167-supplement-1.docx-1-Name
Caption: Waltham, MA and 2.5 μM of each primer. All primer sequences are listed in **Supplementary Table S1**

Paper: PMC7232788
